Paper: PMC8024021 (part 2 of 2)
Gene lists read by software from the paper's tables and supplementary files (Rummagene). Names were converted to human gene symbols, whatever the organism studied; row order is not kept.

Column: elife-62236-supp1.xlsx-S_file_1g_-_Hypernetworks-Unnamed_7
Genes (1454): AASS, ABCA5, ABCA6, ABCA8, ABCA9, ABCB4, ABCB7, ABCC2, ABCC6, ABCF2, ABHD1, ABHD12, ABLIM1, ABLIM3, ACACB, ACADSB, ACADVL, ACAT2, ACBD4, ACE, ACKR3, ACOT4, ACSL3, ACSL4, ACSM5, ACSS3, ACTR5, ADAMTS10, ADAMTS13, ADAMTS9, ADCYAP1, ADGRA2, ADGRF5, ADGRG1, ADH1B, ADIPOR2, ADRB1, ADRB2, AFF1, AGA, AGAP1, AGBL1, AGBL2, AGGF1, AGPAT3, AHCTF1, AHCYL2, AHSA1, AKAP11, AKAP5, AKIRIN2, AKNA, AKT2, ALDH18A1, ALDH3A2, AMHR2, AMPH, ANGPTL4, ANGPTL5, ANHX, ANKRD13A, ANKRD33B, ANKRD34A, ANKRD36C, ANKRD37, ANKS1A, ANTXR2, ANXA11, ANXA3, AOPEP, AOX1, AP4E1, APCDD1, APELA, APLNR, APOB, APOBEC3H, APOD, APP, APPL2, APRT, AQP7, ARHGAP1, ARHGAP11B, ARHGAP15, ARHGAP6, ARHGEF16, ARHGEF3, ARHGEF35, ARK2N, ARL14EPL, ARMH4, ART5, ASAP2, ASCC1, ASH2L, ASIC1, ASIC2, ASPSCR1, ASTN2, ATOH8, ATOSA, ATP1A2, AVPR2, AXIN2, B3GAT1, B4GALT5, BAHCC1, BAMBI, BASP1, BCKDK, BCL2L12, BCL2L14, BCL9L, BCOR, BEST2, BHLHE41, BLK, BLOC1S3, BLVRA, BLVRB, BMAL1, BMAL2, BMP2, BMP3, BMP6, BOP1, BRD2, BRICD5, BRK1, BTBD8, BTG2, BTNL8, BTNL9, BUB1, BZW2, C12orf71, C16orf78, C19orf12, C1GALT1, C1orf116, C1orf54, C22orf31, C2CD2, C2CD3, C2CD4C, C2orf42, C3orf49, C3orf62, C6, C8orf33, C8orf34, C8orf88, CA3, CAB39L, CABIN1, CABP1, CABS1, CACFD1, CACHD1, CACNB1, CACYBP, CADM2, CALCOCO2, CALCRL, CALHM1, CAMK2G, CAMK2N1, CAMTA2, CAP2, CAPN5, CAPZA2, CARD16, CARD19, CARD8, CASKIN1, CASP1, CBLC, CCDC121, CCDC14, CCDC163, CCDC172, CCDC18, CCDC28B, CCDC32, CCDC39, CCDC60, CCDC8, CCDC93, CCL16, CCL23, CCL7, CCN1, CCNB1, CCND3, CCNDBP1, CD164, CD300LG, CD82, CDA, CDC42BPB, CDC42BPG, CDHR2, CDK5R2, CDK6, CDK9, CDKL3, CDKN1B, CDKN2B, CDKN2C, CDPF1, CDV3, CEBPD, CELF1, CENPN, CEP15, CEP290, CEP55, CEP85, CES4A, CETN2, CFAP298, CFAP53, CFAP97D1, CFH, CFLAR, CHAC1, CHCHD1, CHD7, CHD9, CHID1, CHMP4C, CHRM5, CIART, CIC, CIDEA, CIMAP2, CIPC, CIROZ, CKMT1A, CLCA2, CLDN12, CLDN23, CLEC1A, CLIC6, CLRN3, CLTC, CLTCL1, CLVS1, CLYBL, CMIP, CMTM5, CNEP1R1, CNOT2, CNPY1, CNPY2, CNPY4, CNR1, CNTFR, CNTROB, COG2, COL15A1, COL16A1, COL2A1, COMMD8, COPE, COPS7A, COQ3, COQ8A, COX5B, CPA2, CPSF4, CRABP2, CREB3, CREBBP, CRHBP, CRISPLD2, CRLF1, CRYBA2, CSAD, CSK, CSNK1E, CSNK1G1, CSRNP1, CSTF3, CTAGE6, CTC1, CTHRC1, CTU1, CUEDC1, CUTC, CUX2, CWF19L1, CXCL13, CXCL14, CXCR1, CXXC5, CXorf58, CYLD, CYP2D6, CYP4A22, CYP4B1, CYP4X1, CYP7A1, CYRIB, CYSLTR2, CYSTM1, DCAF4, DCLK2, DCP1B, DCTPP1, DCUN1D1, DDIT4L, DDX55, DEFB113, DEFB121, DEPP1, DEPTOR, DERL2, DEUP1, DEXI, DGKD, DGKI, DGLUCY, DHCR24, DHRS1, DHX35, DIPK1A, DIXDC1, DLX5, DLX6, DMRT2, DMXL1, DNA2, DNAAF5, DNAH3, DNAI7, DNAJB1, DNAJC8, DNM3, DNPH1, DOCK11, DOCK9, DOK1, DOK4, DOLK, DPPA3, DPYSL3, DRD1, DSG2, DTX1, DUSP4, DUSP6, DVL2, DYNC2I2, DYNLL1, DYNLT1, DYSF, ECE1, ECHDC2, ECHDC3, ECRG4, EDEM1, EDNRA, EEA1, EGFLAM, EHBP1, EIF4G2, ELAC1, ELF2, ELFN2, ELL, ELL2, ELMOD3, ELOC, ELP5, EMC3, EMCN, EMD, EMP2, EMP3, ENPP1, ENTPD6, EPS8, EPS8L1, EPX, ERAP2, ERBB4, ERCC8, ERG28, ERICH1, ERICH5, ERRFI1, ERVMER34-1, ETV1, ETV7, EVA1A, EVA1C, EXOSC6, EYA2, F11R, F3, FAAP24, FABP5, FADS1, FADS2, FAM13A, FAM167A, FAM171A2, FAM174B, FAM217B, FAM3A, FAM86B1, FAM90A26, FAM90A7, FAM90A9, FANCF, FANCG, FASTK, FASTKD2, FBLN2, FBLN5, FBXL7, FBXO40, FBXO41, FBXO46, FBXW11, FBXW7, FCRL1, FGD5, FGF13, FGF19, FGF22, FGFR1, FHIP1A, FHL2, FIBP, FILIP1, FKBP5, FLI1, FNBP1L, FNDC7, FOSL2, FOXD4L1, FOXF2, FOXN3, FOXO1, FOXO6, FOXP3, FREM1, FRMD4A, FRYL, FSD1, FSD2, FST, FSTL1, FUOM, FYN, FZD4, G0S2, GABARAPL2, GABPB2, GAD2, GADD45B, GADD45G, GALNT1, GALNT15, GAREM1, GASK1B, GBP3, GBP6, GCG, GCH1, GCNT4, GDF11, GDNF, GEM, GFOD1, GGA1, GGACT, GGT5, GH1, GIPR, GIT2, GJA4, GLIS2, GLOD4, GLP2R, GLS, GLT8D1, GLUL, GNAT1, GNAT2, GNG11, GOLGA7B, GON4L, GON7, GORASP2, GPER1, GPIHBP1, GPR15LG, GPRC5B, GPT2, GPX2, GPX3, GREB1L, GRIN2B, GRIN3B, GRK3, GRM4, GRPEL2, GSN, GSX1, GTF3C4, GTF3C6, GTSF1, GUCY1A1, GZF1, H1-4, H2BC14, H3-4, H4C1, HACD1, HACD3, HAUS8, HCAR1, HCAR2, HCCS, HCFC1R1, HDAC11, HDDC2, HDHD3, HEATR3, HEBP2, HECW2, HELT, HENMT1, HEPN1, HERC2, HEY1, HIF3A, HIGD1B, HIGD1C, HILPDA, HKDC1, HLX, HNF4G, HNRNPF, HNRNPL, HNRNPLL, HOMER3, HOOK2, HOOK3, HOXA1, HOXA6, HOXC9, HPGD, HPS3, HPS4, HS3ST3A1, HSD3B2, HSDL1, HTR1A, HTRA3, HYAL2, IDH2, IER2, IER5, IFFO2, IFI27L2, IFIT1, IFNA8, IFT27, IFT70A, IGLON5, IHH, IKZF2, IL15RA, IL17B, IL18RAP, IL1R1, IL33, IL33R, IL34, IL9, ILK, IMMT, IMP3, IMPDH1, INAFM2, INSIG1, INSL6, INTS6L, INTS7, INVS, IP6K2, IP6K3, IQCF2, IQCN, IRAG2, IREB2, IRS1, IRX5, ISOC1, ITGA10, ITGA6, ITPR3, JADE2, JAG1, JAGN1, JAK2, JMY, JOSD1, KALRN, KANK4, KAT2A, KCNA2, KCNA7, KCND1, KCND2, KCNE3, KCNN3, KCP, KDM3A, KDM6A, KDM7A, KDR, KEAP1, KHDRBS3, KIAA0040, KIAA1143, KIAA1217, KIF13A, KIF1B, KIF21A, KIF2A, KIR2DS4, KLF10, KLF9, KLHDC7B, KLHDC9, KLHL25, KLHL33, KLK14, KLRB1, KLRG1, KRT40, KRT7, KRTAP10-1, KRTAP10-4, KRTAP10-9, KRTAP24-1, KRTAP3-1, KRTAP4-11, KRTAP4-12, KRTAP5-3, KRTAP9-7, KY, L2HGDH, L3MBTL2, LAMA2, LAMA4, LAMB1, LAMC2, LAMTOR2, LANCL3, LARGE1, LARP1, LBH, LCT, LECT2, LGALS8, LGALS9, LHCGR, LIFR, LIMS2, LIN9, LIPE, LIPJ, LMCD1, LMNA, LMNB2, LMTK3, LNX1, LOC100996701, LOC102724877, LOC105379198, LONRF3, LOX, LOXL1, LPGAT1, LRCH1, LRCH2, LRMDA, LRP8, LRRC1, LRRC28, LRRC57, LRRC72, LRRC8D, LRRN3, LRTM2, LRTM3, LSM4, LSM7, LSMEM1, LURAP1, LUZP2, LXN, LY6K, LYPD5, LYST, LYVE1, MAGED1, MAGEF1, MAGEL2, MAMDC2, MAMLD1, MAP10, MAP1B, MAP1LC3C, MAP2, MAP2K1, MAP2K2, MAP2K3, MAP3K11, MAP3K6, MAP3K7, MAP7D1, MARVELD1, MASP1, MAST1, MAST3, MAZ, MCF2L, MCHR1, MDFI, MDH1, MDK, MEA1, MECP2, MED12L, MED13L, MEDAG, MEGF10, MEOX1, MEOX2, MEST, METRN, METTL18, METTL2A, MFGE8, MGAM2, MGAT2, MGLL, MGP, MICU1, MIDN, MIEN1, MIF4GD, MINK1, MKRN2OS, MLF2, MLST8, MMP15, MMS22L, MN1, MOB2, MOB3B, MOCS1, MOK, MON1B, MPLKIP, MPV17, MRPL12, MRPL14, MRPL16, MRPL18, MRPL30, MRPL42, MRPL43, MRPL44, MRPL51, MRPS15, MRPS33, MRRF, MRTFB, MS4A5, MSH6, MSMO1, MT1X, MTHFD1L, MTMR8, MTMR9, MTSS1, MTTP, MTUS1, MTX3, MUC20, MUC4, MVD, MXRA5, MYBPHL, MYEOV, MYF6, MYLK, MYO5C, MYPOP, MYRIP, N4BP3, NAA40, NAB2, NALF1, NAPEPLD, NASP, NAV1, NBPF15, NCOA4, NCR3LG1, NDFIP1, NDRG2, NDST1, NDUFA7, NDUFAF1, NDUFAF8, NECTIN2, NECTIN4, NEDD9, NEK2, NEK4, NEK6, NEMP1, NETO1, NEUROG3, NFATC1, NFE2L2, NFE2L3, NFIL3, NFKBIA, NHEJ1, NHERF4, NHLRC3, NID1, NID2, NINJ1, NKAIN1, NLRP1, NLRP10, NME6, NNMT, NOS1, NOSIP, NOTCH2, NPHS1, NPTN, NR0B1, NR1H4, NR2F6, NR3C2, NRARP, NRAS, NRBF2, NRCAM, NREP, NRK, NRP1, NSA2, NSD3, NSMCE1, NSMCE3, NSUN4, NTHL1, NUDT3, NUDT5, NUP155, NXPH2, OBP2A, OCIAD2, OCSTAMP, ODF1, OGFOD1, OGFRL1, OGT, OLFML3, OLIG2, OOEP, OR10A3, OR10A4, OR10AD1, OR13C4, OR1S1, OR2A12, OR2AG1, OR2B3, OR2J2, OR2M3, OR4A16, OR4D1, OR51D1, OR52E4, OR56A5, OR5AK2, OR5AR1, OR5AU1, OR6B2, OR8K1, OSBPL7, OSGEPL1, OTOR, OXLD1, P2RY12, PADI6, PAFAH1B3, PAK1, PAK1IP1, PAPPA, PARM1, PCDH17, PCDH18, PCDH19, PCID2, PCK1, PDCL3, PDE2A, PDE4A, PDE6D, PDE7B, PDE8B, PDK4, PDLIM3, PEA15, PEG10, PEPD, PER1, PER3, PEX1, PEX11G, PFDN2, PFDN4, PFKFB2, PFKFB3, PGAM2, PGLYRP2, PGPEP1, PHACTR2, PHF19, PHGDH, PHLDA2, PI16, PIEZO1, PIF1, PIGT, PIK3R1, PIK3R3, PIN4, PITPNC1, PKD1L1, PKDCC, PKP1, PKP2, PLA2G2F, PLA2G4A, PLA2G4C, PLA2G4E, PLCG1, PLCG2, PLCL1, PLCXD3, PLEKHA5, PLEKHF1, PLEKHG4, PLEKHG5, PLEKHG6, PLEKHH2, PLEKHM3, PLK2, PLPP2, PLXNB2, PMEPA1, PNCK, PNMA8B, PNPLA2, POLD2, POLD3, POLR1A, POLR2G, POLR2J, POM121C, POR, POU1F1, POU5F1B, PPARGC1A, PPFIBP1, PPIAL4A, PPIH, PPIL3, PPM1H, PPP1R12B, PPP1R16B, PPP2R1B, PPP2R5C, PRAG1, PRB1, PRB3, PRCC, PRCP, PRDM15, PRDM8, PREB, PRELID1, PREPL, PRICKLE1, PRKAB1, PRMT5, PROC, PRR14, PRRT1, PRUNE2, PSAT1, PSG3, PSG6, PSMB2, PSMB6, PSMC6, PSMD13, PSMD14, PSME1, PSME3, PSMF1, PSMG4, PSPN, PSTK, PSTPIP1, PTEN, PTGER4, PTGR3, PTMS, PTPN3, PTPRB, PTPRG, PTPRS, PTRH1, PTS, PWP1, PYHIN1, PYY, QPCT, QTMAN, R3HDM1, R3HDML, RAB25, RAB35, RABGGTA, RAD1, RALA, RALGAPA2, RALGPS2, RAMP1, RAMP2, RANBP1, RANBP3L, RAP2C, RAPGEF3, RASD2, RASGEF1A, RASGRP3, RASL10B, RASL11A, RBBP7, RBBP8, RBM15, RBMS2, RBP7, RBPMS, RBX1, RCL1, RCVRN, RECQL4, REEP4, RELB, RELL1, REST, RET, RETREG1, RFT1, RGCC, RGMA, RGR, RGS3, RGS6, RHOB, RHOJ, RILPL2, RIMKLB, RIN2, RNASEH1, RNASEH2C, RNF115, RNF122, RNF125, RNF133, RNF144B, RNF166, RNF34, RNF4, RNF5, RNF6, RNF7, ROCK2, RPGR, RPL10L, RPLP0, RPRD1B, RPS26, RPS6KA6, RPUSD4, RRAD, RRN3, RTN4RL2, RTP2, RUSC2, RYK, RYR3, S100A11, S100G, S1PR1, SALL1, SASH1, SATB1, SCAF1, SCAI, SCARF2, SCGN, SCIN, SCN4A, SCNN1B, SCO1, SCRG1, SCUBE2, SDC3, SDF2, SDHAF1, SEC14L3, SEC31B, SEL1L, SEMA3C, SEMA3G, SEPHS2, SERAC1, SERPINB6, SERPINI1, SESN1, SETBP1, SETDB1, SF3B5, SF3B6, SFT2D1, SGPP2, SH3BGRL2, SH3BP5, SH3KBP1, SIDT2, SIGLEC10, SIK1, SIRT5, SIT1, SIX1, SLC10A4, SLC17A6, SLC19A3, SLC1A4, SLC24A2, SLC25A12, SLC25A28, SLC25A51, SLC25A6, SLC29A2, SLC35A3, SLC36A2, SLC39A13, SLC49A3, SLC4A2, SLC61A1, SLC66A2, SLC66A3, SLC6A12, SLC6A8, SLC7A2, SLC7A6, SLC9A7, SLC9A9, SLCO2A1, SLITRK4, SLTM, SMAD4, SMARCA2, SMARCA4, SMARCAD1, SMARCD2, SMIM10, SMIM31, SMIM8, SNAI1, SNAI2, SNAPC1, SNED1, SNF8, SNPH, SNRPC, SNRPD2, SNRPN, SNTB2, SNX1, SNX30, SNX6, SOD3, SOHLH1, SORBS2, SOS1, SOWAHC, SOX13, SOX4, SOX6, SOX7, SPAAR, SPARCL1, SPDL1, SPDYA, SPECC1, SPIN1, SPIRE1, SPMIP9, SPRED1, SPRY2, SPTLC2, SREBF2, SRPRB, SRR, SRSF10, SSBP4, ST6GALNAC1, ST6GALNAC3, ST8SIA3, ST8SIA4, STAT4, STAT5A, STC2, STEAP4, STK4, STMN3, STT3B, STXBP5, SULT1C3, SUPT5H, SVOP, SYBU, SYCE3, SYN2, SYNE3, SYNPO, SYTL2, TAAR8, TAB2, TACC1, TAF11, TAF12, TAF1B, TANGO6, TAPT1, TARBP2, TAS2R50, TBC1D24, TBC1D28, TBC1D9B, TBKBP1, TBL2, TCEAL8, TCEAL9, TCF20, TCF25, TCHH, TCN2, TCP11L2, TDRD5, TEFM, TENM4, TERF2IP, TET2, TFPI2, TGFBR2, TH, THBS2, THOC7, THRSP, TIMM22, TIMM29, TIMP3, TIMP4, TINAGL1, TINF2, TIPE1, TJP2, TLX2, TM4SF18, TMCC1, TMCO1, TMED8, TMED9, TMEM100, TMEM120B, TMEM131L, TMEM138, TMEM204, TMEM207, TMEM218, TMEM35B, TMEM41B, TMEM74, TMOD1, TMT1A, TMTC2, TNF, TNFAIP8, TNFRSF25, TNIP1, TNN, TNS2, TOB2, TOMM40L, TOR3A, TOX2, TPD52L1, TPM1, TPM4, TRADD, TRIM42, TRIM46, TRIM56, TRIM61, TRIM64C, TRIM9, TRPM4, TSC22D1, TSC22D2, TSC22D3, TSKU, TSLP, TSPAN13, TSPAN14, TSPAN2, TSPAN8, TTC27, TTF2, TTLL9, TTN, TUBB, TUBB2B, TUBGCP2, TUBGCP4, TUFT1, TULP4, TXNDC17, TXNIP, TYSND1, UBB, UBE2J1, UBL5, UBQLN2, UBXN6, UCKL1, UCP2, UMODL1, UNC45B, UNC5B, UNCX, UPK1B, UQCC2, UQCRC1, URB2, USH1G, USP44, USP53, USP54, UTP11, VCX2, VIPR1, VIT, VLDLR, VPREB1, VPS25, VPS51, VSNL1, VSTM4, VWA3B, VWF, WDR31, WDR36, WDR75, WDR83OS, WNK1, WNK4, WNT11, WNT5A, WNT5B, WSB1, WTIP, WWC1, XAGE2, XG, YLPM1, YTHDF3, ZBED3, ZBTB16, ZBTB34, ZBTB42, ZBTB47, ZC3H11D, ZEB2, ZFAND4, ZFAND5, ZFC3H1, ZFHX3, ZFHX4, ZFPM1, ZFTA, ZHX3, ZKSCAN2, ZNF124, ZNF138, ZNF160, ZNF257, ZNF311, ZNF350, ZNF354B, ZNF385C, ZNF440, ZNF442, ZNF460, ZNF474, ZNF484, ZNF503, ZNF525, ZNF549, ZNF563, ZNF564, ZNF579, ZNF586, ZNF610, ZNF675, ZNF763, ZNF783, ZNF785, ZNF883, ZNFX1

Column: elife-62236-supp1.xlsx-S_file_i_-_Network_robustness-Unnamed_1
Genes (25): BMP2K, CDC25B, CYLD, DYNLT1, DYRK2, EPB41L3, FKBP5, FOXO1, GAB1, IGF1R, IGF2R, LDHB, LEF1, LTBR, NSFL1C, PER1, PRDM1, SMAD1, SPTAN1, TIRAP, TP53BP1, TXNIP, UBASH3A, USP1, ZBTB16
